Gene lists read by software from the paper's tables and supplementary files (Rummagene). Names were converted to human gene symbols, whatever the organism studied; row order is not kept.

Genes (8): F7, ATP5PF, F2, F3, F10, F5, F8, F9
Column: biomimetics-10-00767.nxml-Table_1-Function; biomimetics-10-00767.nxml-Table_2-Function; biomimetics-10-00767.nxml-Table_5-Function

Genes (10): F9, F11, F2, F3, F12, F7, F10, ATP5PF, F8, F5
Column: biomimetics-10-00767.nxml-Table_3-Function; biomimetics-10-00767.nxml-Table_6-Function; biomimetics-10-00767.nxml-Table_7-Function

Paper: PMC12649866
